Paper: PMC4398648
Source: Rummagene, which extracts columns of genes from supplementary tables. Genes are given as human symbols even where the study used another organism, and not in the table's order.

Column: v1.xml-Table_2-Gene
Genes (7): ANGPT4, ARPP19, ATOSA, GTF2E2, LRFN5, SCN10A, SHISA8
